Paper: PMC11817631
Gene lists read by software from the paper's tables and supplementary files (Rummagene). Names were converted to human gene symbols, whatever the organism studied; row order is not kept.

Column: sciadv.adq2366_sm.pdf-10-mRNA
Genes (6): CD7, CD8A, CD8B, KLRK1, NCR1, PRF1
